Gene lists read by software from the paper's tables and supplementary files (Rummagene). Names were converted to human gene symbols, whatever the organism studied; row order is not kept.

Genes (8): ELOVL2, NTAN1, HIF1AN, GCKR, FADS1, ALG14, JMJD1C, LPGAT1
Column: sciadv.adf9037_sm.pdf-6-Unnamed_4

Paper: PMC10881029
